Paper: PMC11963273 (part 2 of 2)
Source: Rummagene, which extracts columns of genes from supplementary tables. Genes are given as human symbols even where the study used another organism, and not in the table's order.

Column: 12885_2025_13984_MOESM1_ESM.xlsx-Table_S6-Table_S6_Differentially_expressed_genes_between_subtype_C1_and_C2
Genes (791): A2ML1, ABCA13, ABCA3, ABCA8, ABCC2, ABCC6, ABTB3, ACAD8, ACADL, ACKR1, ACKR3, ACOXL, ACSM3, ACTL8, ADAMTS8, ADGRF4, ADGRF5, ADGRG3, ADH1B, ADHFE1, ADRB1, ADRB2, AGER, AGR3, AGRP, AGTR2, AK1, AKAP12, AKAP14, AKR1B10, AKR1B15, AKR1C1, AKR1C2, AKR1C3, AKR1C4, AKR7A3, ALOX15, ALOX15B, ALPL, AMY2B, ANKDD1B, ANKRD24, ANKRD34B, ANKRD36C, ANLN, ANOS1, ANXA13, ANXA8, APCDD1L, APOA2, APOBEC1, APOBEC2, APOD, AQP1, AQP4, AQP5, AQP7, ARHGAP11A, ARHGAP20, ARHGEF4, ARL14, ARTN, ASPM, ATP10B, ATP13A4, AUNIP, AURKA, AURKB, AVPR1A, AZU1, B3GAT1, B3GNT8, B4GALNT1, B4GALNT2, BASP1, BCL2L10, BDKRB1, BIRC5, BLK, BMAL2, BMP3, BMPER, BTNL9, BUB1, BUB1B, C11orf97, C16orf89, C1QTNF7, C1orf116, C4A, C4B, C4BPA, C6, C6orf118, C7, C7orf57, C8G, CA10, CA3, CA4, CABCOCO1, CABYR, CACHD1, CACNA2D2, CACNB1, CALB2, CALML3, CAPN8, CAPSL, CARD14, CASP14, CBX2, CCDC17, CCDC170, CCL26, CCNA2, CCNB1, CCNB2, CCNP, CD109, CD1A, CD1B, CD1C, CD1E, CD207, CD22, CD302, CD40LG, CDA, CDC20, CDC25A, CDC25C, CDC45, CDC6, CDCA2, CDCA3, CDCA5, CDCA8, CDH2, CDHR4, CDK1, CDK5R2, CDK6, CDKL2, CDKN3, CDT1, CENPA, CENPE, CENPF, CENPI, CENPW, CEP55, CES3, CFAP100, CFAP141, CFAP157, CFAP221, CFAP276, CFAP43, CFAP52, CFAP57, CFAP70, CFAP73, CFAP77, CFAP90, CFTR, CGA, CGNL1, CHAD, CHEK1, CHIA, CHIT1, CHRDL1, CHRNA9, CIBAR2, CIMAP3, CIMIP1, CIMIP2B, CIP2A, CKAP2L, CLDN18, CLDN2, CLGN, CLIC5, CLIC6, CLSPN, CLTRN, CLU, CLUL1, CLXN, CNMD, CNR1, CNTNAP2, COCH, COL21A1, COL4A3, COL6A5, COL6A6, COL7A1, COLEC12, COXFA4L3, CPA3, CPAMD8, CPB2, CPE, CPLX2, CPM, CPS1, CR2, CRABP1, CRYBG2, CRYM, CSAG1, CSAG3, CST5, CTSG, CTSH, CTSV, CX3CR1, CXCL14, CXCL5, CYP24A1, CYP2A6, CYP4B1, CYP4F11, CYP4F3, CYS1, CYSLTR1, DAPK2, DCSTAMP, DDIAS, DEFB1, DEPDC1, DEPDC1B, DES, DIO1, DKK1, DLC1, DLEC1, DLGAP5, DLL3, DLX3, DMBT1, DNAAF1, DNAI1, DNAI2, DNER, DRAM1, DSCC1, DUOX1, DUOXA1, DUSP4, DYNLRB2, DYNLT4, E2F7, ECRG4, EDNRB, EFHC2, EGLN3, EID3, EIF4EBP1, ELANE, ELN, ELOVL4, ENTREP1, ERICH3, ERO1A, ERVMER34-1, ESCO2, ESPL1, ESYT3, EXO1, F2, FABP4, FAM107A, FAM133A, FAM184A, FAM216B, FAM81B, FAT4, FCER1A, FCER2, FCGBP, FCN3, FDCSP, FGA, FGB, FGF12, FGFR3, FGG, FGL1, FHL1, FLNC, FMO2, FMO5, FNDC5, FNIP2, FOLR1, FOSB, FOSL1, FOXM1, FST, FURIN, FZD10, FZD9, G6PD, GABBR2, GABRA3, GAL, GALNT13, GAPDH, GAPT, GAS2L2, GCLC, GCLM, GCNT4, GDF10, GFRA1, GGH, GGT6, GGTLC1, GINS2, GINS4, GJB2, GJB3, GKN2, GLB1L3, GLDC, GLYATL2, GNG4, GNLY, GNMT, GPC6, GPD1, GPIHBP1, GPR171, GPR35, GPX2, GRAMD1B, GTSE1, GZMB, H2BC9, HAL, HAS3, HDC, HGD, HHATL, HHIP, HHIPL2, HHLA2, HILPDA, HJURP, HLA-DQB1, HLA-DQB2, HLA-DRB5, HLF, HMGA1, HMGA2, HMMR, HNF4A, HOATZ, HOPX, HOXA1, HOXB9, HOXD1, HPCAL4, HPDL, HPGD, HPGDS, HSD17B6, HTR1D, ICAM5, IGF2, IGF2BP1, IGF2BP3, IGFBP1, IGSF9B, IL11, IL17C, IL1R2, IL20RB, IL37, INA, INHA, INMT, INSL4, IRX2, IRX6, ITGA5, ITGA8, ITGA9, ITLN1, ITPRID1, KCNF1, KCNJ15, KCNJ5, KCNK17, KCNK5, KCP, KHDC1L, KIAA0319, KIF11, KIF14, KIF18B, KIF1A, KIF20A, KIF23, KIF2C, KIF4A, KIFC1, KIR2DL1, KLF15, KLHDC7B, KLK1, KLK6, KLK8, KNL1, KRT16, KRT17, KRT6A, KRT6B, KRT81, KYNU, L1CAM, LAMA3, LAMC2, LAMP3, LBP, LGI3, LHFPL3, LMO3, LOXL2, LRIG3, LRP4, LRRC31, LRRC36, LRRK2, LYPD3, LYPD6B, MACROD2, MAD2L1, MAGEA1, MAGEA12, MAGEA3, MAGEA6, MAGEB2, MAGEC1, MAGEC2, MALL, MAMDC2, MAPK10, MCEMP1, MCM10, MDFI, MEGF6, MELK, MELTF, MFAP4, MFAP5, MFSD2A, MGAT3, MGP, MKI67, MLLT11, MMP12, MORN5, MS4A1, MS4A15, MS4A2, MTFR2, MTHFD2, MUCL1, MUCL3, MYBL2, MYBPHL, MYEOV, MYOZ1, NAMPT, NAPSA, NCAPG, NCAPH, NDC80, NDNF, NECTIN3, NEIL3, NEK2, NFIX, NKX1-2, NPC2, NPR1, NPTX2, NR0B1, NR0B2, NR3C2, NR4A3, NTNG2, NTSR1, NUF2, NUSAP1, NWD1, NXPH4, OBP2A, ODAD1, OGN, OIP5, OIT3, ORC1, ORC6, P2RY12, PAEP, PAH, PARPBP, PAX9, PBK, PCDHB8, PCK1, PCLAF, PCP4L1, PCSK1, PCSK2, PDE10A, PEBP4, PER3, PFKP, PFN2, PGC, PHACTR1, PI15, PI3, PIF1, PIGR, PIMREG, PITX1, PKIB, PKMYT1, PKP2, PLA2G10, PLA2G12B, PLA2G1B, PLA2G4F, PLAT, PLD4, PLEKHH1, PLK1, PLLP, PLOD2, PLPPR1, PMAIP1, POLQ, POPDC3, PPP1R1B, PPP2R2C, PRC1, PRDM16, PRG4, PRODH, PROX1, PRR11, PRR20G, PRSS12, PRSS3, PRX, PTGDS, PTGES, PTGFR, PTGR1, PTHLH, PTPN13, PTPRN, PTPRZ1, PVALB, PXMP4, QPCT, RAB3B, RACGAP1, RAD51, RAD51AP1, RAET1E, RAET1G, RAP1GAP, RASAL1, RASGRF1, RBMS3, RBP2, RCOR2, RETN, RGS20, RHCG, RHOF, RHOV, RNASE1, RNF175, RNF186, RNFT2, ROS1, RRM2, RSPH1, RSPH4A, RSPO3, RTN4RL1, RUNDC3A, RXRG, S100A12, S100A7, S100A8, S100A9, S100P, SACK1A, SACK1B, SACK1D, SACK1F, SAXO2, SBSN, SCG2, SCG3, SCGB1A1, SCGB2A1, SCGB3A1, SCGB3A2, SCN4B, SCN7A, SCNN1B, SCTR, SCUBE2, SCUBE3, SDCBP2, SEC14L6, SELENBP1, SERPINA5, SERPINB3, SERPINB4, SERPINB5, SERPINB7, SERPIND1, SERPINE2, SFTPA1, SFTPA2, SFTPB, SFTPC, SFTPD, SGCA, SGO1, SHCBP1, SHE, SHH, SHISA3, SHOX2, SHROOM4, SKA1, SKA3, SLAMF9, SLC10A2, SLC13A2, SLC15A1, SLC15A2, SLC16A1, SLC16A11, SLC16A12, SLC16A14, SLC1A7, SLC22A3, SLC26A9, SLC2A1, SLC34A2, SLC35G2, SLC46A2, SLC47A1, SLC5A1, SLC5A8, SLC5A9, SLC60A1, SLC6A20, SLC7A10, SLC7A11, SLC7A5, SLCO4A1, SLCO4C1, SLIT3, SLPI, SMKR1, SMOX, SNCG, SNTN, SNX25, SNX30, SORCS2, SOSTDC1, SOX15, SP6, SPAG6, SPAG8, SPATA18, SPC25, SPDYC, SPINK13, SPINK5, SPMIP1, SPMIP6, SPMIP8, SPOCK1, SPTLC3, SPX, SRXN1, ST3GAL5, STAC2, STC1, STC2, STEAP1B, STMND1, STOML3, STRIP2, SUSD2, SUSD4, SV2A, SYT1, SYT13, TBX4, TCF21, TDRD10, TEKT1, TEKT2, TESMIN, TF, TFF1, TGFBI, TICRR, TLR2, TM4SF19, TM4SF20, TMEM100, TMEM130, TMEM145, TMEM163, TMEM171, TMEM190, TMEM45A, TMPRSS11E, TMPRSS2, TNFSF11, TNNC1, TNNT1, TNS4, TNXB, TOP2A, TPPP3, TPSAB1, TPSB2, TPSD1, TPX2, TRIM15, TRIM31, TRIP13, TROAP, TSKU, TTK, TUBA4B, TXNRD1, UBE2C, UBE2S, UCHL1, UCK2, UGDH, UGT1A6, UGT2B15, UHRF1, UPK1B, UPK3A, VEGFC, VEGFD, VEPH1, VGF, VIL1, VIPR1, VSIG2, VTCN1, VWA3A, VWA3B, VWDE, WDR38, WDR72, WFDC12, WFDC5, WIF1, ZBBX, ZBTB16, ZDHHC11B, ZMAT1, ZMYND10, ZNF385B, ZNF540, ZNF750

Column: 12885_2025_13984_MOESM1_ESM.xlsx-Table_S7-Table_S7_Stemness_index-related_differentially_expressed_genes
Genes (522): A2M, ABCA8, ABI3BP, ACBD7, ACKR1, ACTG2, ACTL8, ADAMTS8, ADAMTSL2, ADH1B, AEBP1, AGER, AGRP, AGTR2, AKAP14, AKR1B10, AKR1B15, AKR1C2, AKR1C3, AKR1C4, ALOX15, ALPL, ANLN, ANOS1, AOC3, APOA2, APOBEC3B, ARHGAP11A, ARHGEF15, ARTN, ASF1B, ASPM, ASPNAT, ATAD2, ATP13A4, AUNIP, AURKA, AURKB, AZU1, BCHE, BCL2L10, BIRC5, BLK, BMAL2, BMX, BOC, BPIFB1, BTNL9, BUB1, BUB1B, C11orf97, C16orf89, C1QTNF7, C6, C6orf118, C7, CA10, CABCOCO1, CACNA1C, CACNA2D2, CALML3, CAPN3, CAPN6, CAPSL, CBX2, CCDC17, CCDC170, CCDC78, CCNA2, CCNB1, CCNB2, CCNE1, CD1A, CD1C, CD1E, CD207, CD22, CDC20, CDC25A, CDC25C, CDC45, CDC6, CDCA2, CDCA3, CDCA5, CDCA8, CDHR4, CDK1, CDKN2A, CDKN3, CDT1, CENPA, CENPE, CENPF, CENPI, CENPK, CENPU, CENPW, CEP55, CFAP100, CFAP141, CFAP157, CFAP221, CFAP276, CFAP43, CFAP52, CFAP57, CFAP73, CFAP77, CFAP91, CGA, CGB5, CHEK1, CHIA, CHRDL1, CHRNA9, CIBAR2, CILP, CILP2, CIMIP1, CIMIP2B, CIP2A, CKAP2L, CKS1B, CKS2, CLDN2, CLEC3B, CLGN, CLSPN, CLTRN, CLXN, CNTN3, COCH, COL10A1, COL11A1, COL14A1, COL21A1, COL6A5, COL6A6, COL8A2, COMP, CORO2B, CPA3, CPAMD8, CPB2, CR2, CSAG1, CSAG3, CSDC2, CST2, CST5, CTSG, CTSH, CTSV, CX3CR1, CYP4B1, CYP4F3, DACT3, DCDC2B, DCN, DDC, DDIAS, DEFB1, DEPDC1, DEPDC1B, DES, DLEC1, DLGAP5, DLL3, DMBT1, DNAAF1, DNAH3, DNAI1, DNAI2, DNMT3B, DRC1, DRC3, DSCC1, DTHD1, DTL, DUOX1, DYNLRB2, DYNLT4, E2F1, E2F2, E2F7, ECM2, ECRG4, ECT2, EIF4EBP1, ELANE, ELN, EMCN, EME1, ENKUR, EPYC, ERCC6L, ERICH3, ERVMER34-1, ESCO2, ESPL1, ETNPPL, EXO1, F2, FAM107A, FAM216B, FANCI, FCER1A, FCER2, FCGBP, FDCSP, FGB, FHL1, FHL5, FMO2, FNDC1, FOSB, FOXF2, FOXM1, GABBR2, GABRA3, GAL, GALNT15, GAS2L2, GCLC, GDF10, GFRA1, GGH, GGTLC1, GINS1, GINS2, GINS4, GLDC, GNG4, GPC2, GPIHBP1, GPX2, GTSE1, H1-5, H2AC11, H2AC12, H2AC14, H2AC16, H2AC4, H2BC11, H2BC13, H2BC14, H2BC17, H3C11, H3C2, H3C3, H3C7, HAS3, HASPIN, HBA2, HES6, HHIP, HILPDA, HJURP, HMGA1, HMMR, HOATZ, HPDL, HPGDS, HROB, HSD17B6, HSPB7, IBSP, IGF2BP1, IGF2BP3, IGSF9B, IL17C, IL37, INMT, INSL4, ISLR, ISM1, ITGA11, ITGA8, ITGA9, ITGBL1, ITIH5, ITLN1, KANK3, KCNJ15, KHDC1L, KIF11, KIF14, KIF15, KIF18B, KIF20A, KIF23, KIF2C, KIF4A, KIFC1, KLK6, KLK8, KNL1, KPNA2, KRT75, LAMA2, LAMP5, LBP, LGI3, LIMS2, LMOD1, LRRC15, LRRC31, LRRC36, LRRC46, LTBP2, LYPD6B, MACROD2, MAD2L1, MAGEA1, MAGEA12, MAGEA3, MAGEA6, MAGEC2, MAMDC2, MCM10, MCM2, MCM4, MCM7, MEGF6, MELK, MFAP4, MKI67, MMP11, MMP2, MMRN1, MND1, MORN5, MS4A2, MS4A8, MSRB3, MT1H, MTFR2, MTHFD2, MUCL3, MYBL2, MYEOV, MYH11, NCAPG, NCAPH, NDC80, NDP, NEIL3, NEK2, NFIX, NHLRC4, NPW, NR0B1, NUF2, NUSAP1, NWD1, OGDHL, OGN, OIP5, OLFML1, OMD, OMG, ORC1, ORC6, PAH, PARPBP, PBK, PCLAF, PCSK1, PCSK2, PEBP4, PFN2, PGC, PHGDH, PIF1, PIMREG, PITX1, PKMYT1, PLA2G1B, PLAC9, PLD4, PLK1, PLK4, PLPPR4, PODN, POLE2, POLQ, POPDC3, POU3F2, PRAME, PRC1, PRDM6, PRELP, PRG4, PRIM1, PRR11, PRR20G, PRSS12, PSAT1, PSRC1, PTGDS, RAB3B, RACGAP1, RAD51, RAD51AP1, RAD54L, RAI2, RASGRF1, RASGRP2, RCOR2, RFC4, RGS20, RHOV, RIPPLY3, RNF183, RNF186, RNFT2, RPL39L, RRM2, RSPH1, RSPH4A, S100P, SACK1D, SACK1F, SAPCD2, SAXO2, SBSN, SCARF2, SCGB1A1, SCGB3A1, SCML2, SCN4B, SCN7A, SCTR, SEC14L6, SERPIND1, SFRP4, SFTPC, SFTPD, SGCA, SGCD, SGO1, SGO2, SHOX2, SKA1, SKA3, SLC39A5, SLC5A9, SLC7A5, SLIT3, SMKR1, SMOC2, SNTN, SORCS2, SOSTDC1, SPAG5, SPAG8, SPATA18, SPC24, SPC25, SPIB, SPMIP6, SPON1, SRXN1, SSC5D, STEAP1B, STOML3, STRIP2, SUSD2, SVEP1, SYNDIG1, SYNPO2, SYT8, TBX2, TBX4, TBX5, TCEAL2, TCF21, TCN1, TEKT1, TESMIN, TICRR, TK1, TMEM100, TMEM119, TMEM190, TMPRSS6, TNNI2, TNXB, TOP2A, TPPP3, TPSAB1, TPSB2, TPSD1, TPX2, TRIP13, TROAP, TTK, TUBA4B, TXNRD1, UBE2C, UBE2S, UBE2T, UCHL1, UCK2, UGT2B15, UPK2, UPK3B, VEGFD, VGF, VIL1, VWA3A, VWA3B, WDR38, WDR72, WFDC1, WIF1, XRCC2, YBX2, ZBBX, ZMYND10, ZWINT

Column: 12885_2025_13984_MOESM1_ESM.xlsx-Table_S8-Table_S8_301_differentially_expressed_metabolism_and_stemness-related_genes_based_on_TCGA_LUAD_database
Genes (262): ABCA8, ACKR1, ACTL8, ADAMTS8, ADH1B, AGER, AGRP, AGTR2, AKAP14, AKR1B10, AKR1B15, AKR1C3, ALOX15, ANLN, ANOS1, ARHGAP11A, ARTN, ASPM, AUNIP, AURKA, AURKB, BCL2L10, BIRC5, BMAL2, BTNL9, BUB1, BUB1B, C11orf97, C1QTNF7, C6, C6orf118, CABCOCO1, CACNA2D2, CAPSL, CBX2, CCDC170, CCNA2, CCNB1, CCNB2, CDC20, CDC25A, CDC25C, CDC45, CDC6, CDCA2, CDCA3, CDCA5, CDCA8, CDHR4, CDK1, CDKN3, CDT1, CENPA, CENPE, CENPF, CENPI, CENPW, CEP55, CFAP100, CFAP141, CFAP276, CFAP43, CFAP52, CFAP73, CFAP77, CHEK1, CIBAR2, CIMIP1, CIMIP2B, CIP2A, CKAP2L, CLSPN, CLXN, COCH, COL6A5, COL6A6, CPB2, CR2, CSAG1, CST5, CTSG, CTSV, CX3CR1, DEPDC1, DEPDC1B, DES, DLGAP5, DLL3, DNAAF1, DNAI1, DNAI2, DSCC1, DUOX1, DYNLRB2, DYNLT4, E2F7, ECRG4, EIF4EBP1, ERICH3, ESCO2, ESPL1, EXO1, F2, FAM107A, FAM216B, FCGBP, FDCSP, FGB, FHL1, FMO2, FOSB, FOXM1, GAL, GAS2L2, GCLC, GDF10, GFRA1, GGH, GINS2, GINS4, GLDC, GNG4, GPIHBP1, GPX2, GTSE1, HHIP, HILPDA, HJURP, HMGA1, HMMR, HOATZ, HPDL, HSD17B6, IGF2BP1, IGF2BP3, IGSF9B, IL17C, IL37, INMT, ITGA8, ITLN1, KHDC1L, KIF11, KIF14, KIF18B, KIF20A, KIF23, KIF2C, KIF4A, KIFC1, KLK6, KNL1, LGI3, LRRC36, MAD2L1, MAGEA3, MAMDC2, MCM10, MELK, MKI67, MORN5, MS4A2, MTHFD2, MYBL2, MYEOV, NCAPG, NCAPH, NDC80, NEIL3, NEK2, NUF2, NUSAP1, OGN, OIP5, ORC1, ORC6, PAH, PARPBP, PBK, PCLAF, PCSK1, PEBP4, PFN2, PIF1, PIMREG, PITX1, PKMYT1, PLA2G1B, PLK1, POLQ, PRC1, PRG4, PRR11, RAB3B, RACGAP1, RAD51, RAD51AP1, RASGRF1, RCOR2, RGS20, RHOV, RNF186, RNFT2, RRM2, RSPH1, RSPH4A, S100P, SACK1D, SACK1F, SAXO2, SBSN, SCN4B, SCN7A, SEC14L6, SFTPC, SGCA, SGO1, SHOX2, SKA1, SKA3, SLC5A9, SLC7A5, SLIT3, SMKR1, SNTN, SOSTDC1, SPAG8, SPC25, SPMIP6, STEAP1B, STOML3, STRIP2, TBX4, TCF21, TEKT1, TESMIN, TICRR, TMEM100, TMEM190, TNXB, TOP2A, TPPP3, TPX2, TRIP13, TROAP, TTK, TUBA4B, TXNRD1, UBE2C, UBE2S, UCHL1, UCK2, UGT2B15, VEGFD, VGF, VIL1, VWA3A, VWA3B, WDR38, WIF1, ZBBX, ZMYND10

Column: 12885_2025_13984_MOESM1_ESM.xlsx-Table_S9-Table_S9_62_DE-msRGs_genes_with_mutation_cases_greater_than_10_in_the_TCGA_LUAD_database
Genes (230): ABCA8, ACKR1, ACTL8, ADAMTS8, ADH1B, AGER, AGRP, AGTR2, AKAP14, AKR1B10, AKR1B15, AKR1C3, ALOX15, ANLN, ANOS1, ARHGAP11A, ASPM, AURKB, BCL2L10, BIRC5, BMAL2, BTNL9, BUB1, BUB1B, C6, C6orf118, CABCOCO1, CACNA2D2, CAPSL, CBX2, CCDC170, CCNA2, CCNB1, CDC20, CDC25A, CDC25C, CDC45, CDC6, CDCA2, CDCA3, CDCA5, CDCA8, CDK1, CDT1, CENPA, CENPE, CENPF, CENPI, CEP55, CFAP100, CFAP141, CFAP43, CFAP52, CFAP77, CHEK1, CIMIP1, CIMIP2B, CIP2A, CKAP2L, CLSPN, CLXN, COCH, COL6A5, COL6A6, CPB2, CR2, CSAG1, CST5, CTSG, CTSV, CX3CR1, DEPDC1, DEPDC1B, DES, DLGAP5, DLL3, DNAAF1, DNAI1, DNAI2, DSCC1, DUOX1, DYNLRB2, E2F7, ERICH3, ESCO2, ESPL1, EXO1, F2, FAM216B, FCGBP, FGB, FHL1, FMO2, FOSB, FOXM1, GAL, GAS2L2, GCLC, GDF10, GFRA1, GGH, GINS2, GINS4, GLDC, GNG4, GPIHBP1, GPX2, GTSE1, HHIP, HJURP, HMMR, HPDL, HSD17B6, IGF2BP1, IGF2BP3, IGSF9B, IL37, INMT, ITGA8, ITLN1, KIF11, KIF14, KIF18B, KIF20A, KIF23, KIF2C, KIF4A, KIFC1, KLK6, KNL1, LGI3, LRRC36, MAD2L1, MAGEA3, MAMDC2, MCM10, MELK, MKI67, MORN5, MS4A2, MTHFD2, MYBL2, MYEOV, NCAPG, NCAPH, NDC80, NEIL3, NEK2, NUF2, NUSAP1, OGN, OIP5, ORC1, ORC6, PAH, PARPBP, PCLAF, PCSK1, PEBP4, PIF1, PIMREG, PITX1, PKMYT1, PLA2G1B, PLK1, POLQ, PRC1, PRG4, PRR11, RAB3B, RACGAP1, RAD51, RAD51AP1, RASGRF1, RCOR2, RGS20, RNFT2, RRM2, RSPH1, RSPH4A, S100P, SACK1D, SACK1F, SAXO2, SBSN, SCN4B, SCN7A, SFTPC, SGCA, SGO1, SHOX2, SKA1, SKA3, SLC5A9, SLC7A5, SLIT3, SNTN, SPAG8, SPC25, SPMIP6, STOML3, STRIP2, TBX4, TCF21, TEKT1, TESMIN, TICRR, TMEM100, TMEM190, TNXB, TOP2A, TPX2, TRIP13, TROAP, TTK, TXNRD1, UBE2C, UBE2S, UCHL1, UCK2, UGT2B15, VEGFD, VGF, VIL1, VWA3A, VWA3B, WDR38, WIF1, ZBBX, ZMYND10

Column: 12885_2025_13984_MOESM1_ESM.xlsx-Table_S10-Unnamed_1
Genes (62): ABCA8, ACKR1, ADH1B, AKR1B15, ANLN, ARHGAP11A, ASPM, BUB1, BUB1B, C6, C6orf118, CCDC170, CENPE, CENPF, CENPI, CFAP43, CFAP52, CLSPN, COL6A6, CR2, CTSG, DNAI2, E2F7, ERICH3, EXO1, FCGBP, FGB, FMO2, GAS2L2, GCLC, GDF10, GFRA1, GLDC, IGF2BP1, IGSF9B, ITGA8, KIF14, KIF4A, MCM10, MKI67, MYBL2, NUF2, PCSK1, POLQ, PRG4, SAXO2, SBSN, SCN7A, SHOX2, SLIT3, TBX4, TNXB, TOP2A, TPX2, TRIP13, TTK, UCK2, UGT2B15, VIL1, VWA3A, VWA3B, ZBBX

Column: 12885_2025_13984_MOESM1_ESM.xlsx-Table_S11-Table_S11_Results_of_univariate_Cox_regression_analyses_from_301_DE-msRGs
Genes (81): ABCA8, ADH1B, AGER, ARHGAP11A, ASPM, AURKB, BIRC5, BMAL2, BUB1, BUB1B, CACNA2D2, CCNA2, CCNB1, CCNB2, CDC20, CDC25A, CDC25C, CDC6, CDCA3, CDCA8, CDKN3, CDT1, CENPA, CENPE, CENPF, CHEK1, CLSPN, CTSG, CX3CR1, DEPDC1, DUOX1, ESPL1, EXO1, FMO2, FOXM1, GCLC, GPX2, GTSE1, HMGA1, HMMR, ITGA8, KIF11, KIF14, KIF20A, KIF23, KIF2C, KIF4A, KIFC1, MAD2L1, MCM10, MELK, MKI67, MS4A2, MTHFD2, MYBL2, NEK2, NUSAP1, OIP5, PITX1, PLA2G1B, PLK1, POLQ, PRC1, RACGAP1, RAD51, RASGRF1, RGS20, RRM2, S100P, SCN7A, SFTPC, SLC7A5, SPAG8, TBX4, TOP2A, TPX2, TROAP, TTK, TXNRD1, UBE2C, WIF1
